Source: Rummagene, which extracts columns of genes from supplementary tables. Genes are given as human symbols even where the study used another organism, and not in the table's order.

Genes (5): KCNC4, CDH1, CDH2, VIM, GAPDH
Column: 41598_2024_Article_52739.nxml-Table_1-Gene

Paper: PMC10821870
